Paper: PMC12159220
Gene lists read by software from the paper's tables and supplementary files (Rummagene). Names were converted to human gene symbols, whatever the organism studied; row order is not kept.

Column: mmc3.xlsx-Common_BioID_and_RNAseq-Common_reduced
Genes (27): EPS15, PRKDC, SPAG9, GEMIN5, ESYT1, RAI14, DYNC1H1, DIAPH1, SIN3B, TLN1, EPB41, DSP, DST, AKAP12, CEP170, SNRPA1, STAT3, CD2AP, SHTN1, TAGLN2, PRRC2C, UTRN, GCN1, EIF5, EIF4G3, SLK, SEPTIN9

Column: mmc3.xlsx-Common_BioID_and_RNAseq-Common_increased
Genes (5): HSP90AA1, TCP1, SIRT2, HSPA1A, HSPA8

Column: mmc3.xlsx-gProfiler_compensation-BioID_reduced_and_RNA_seq_increased
Genes (18): SNRPA1, PRRC2C, ESYT1, DIAPH1, GCN1, TLN1, AKAP12, DST, EPB41, UTRN, RAI14, TAGLN2, DSP, SEPTIN9, EIF4G3, PRKDC, STAT3, SLK
